Paper: PMC11681473
Source: Rummagene, which extracts columns of genes from supplementary tables. Genes are given as human symbols even where the study used another organism, and not in the table's order.

Column: JAH3-13-e035486-s001.pdf-0-Unnamed_0
Genes (12): ALCAM, AZU1, CAP1, CASP3, CCL15, CCL16, CCL24, CDH5, CHI3L1, CPB1, CTSD, CTSZ

Column: JAH3-13-e035486-s001.pdf-0-Unnamed_1
Genes (13): ADA, ARTN, AXIN1, CCL19, CCL20, CCL23, CCL25, CCL28, CCL3, CCL4, CD40, CDCP1, NGF

Column: JAH3-13-e035486-s001.pdf-1-CHIT1
Genes (9): CD93, COL1A1, CSTB, CXCL16, EGFR, EPHB4, FABP4, PI3, SELE

Column: JAH3-13-e035486-s001.pdf-1-CXCL1
Genes (9): CCL11, CST5, CXCL10, CXCL11, CXCL5, CXCL6, CXCL9, DNER, FGF19

Column: JAH3-13-e035486-s001.pdf-2-GRN
Genes (10): GDF15, ICAM2, IGFBP1, IGFBP7, IL17RA, IL1R1, IL1R2, IL6R, ITGB2, KLK6

Column: JAH3-13-e035486-s001.pdf-2-Flt3L
Genes (12): CX3CL1, GDNF, HGF, IL10, IL10RA, IL10RB, IL2, IL2RB, IL4, IL5, IL6, IL7

Column: JAH3-13-e035486-s001.pdf-3-LTBR
Genes (11): CCL2, MB, MEPE, MMP2, MMP3, MMP9, MPO, PRTN3, SPP1, TIMP4, TNFRSF11B

Column: JAH3-13-e035486-s001.pdf-4-PON3
Genes (11): CD163, GP6, HSPG2, PCSK9, PECAM1, PGLYRP1, RARRES2, RETN, SCGB3A2, SELP, SFTPD

Column: JAH3-13-e035486-s001.pdf-4-LIF-R
Genes (12): CCL13, CCL2, CCL7, CCL8, CD244, CD274, CSF1, MMP10, NTF3, OSM, S100A12, TNFRSF11B

Column: JAH3-13-e035486-s001.pdf-5-SPON1
Genes (9): FAS, TFF3, TFPI, TNFRSF10C, TNFRSF1A, TNFRSF1B, TNFSF13B, TREML2, TRRAP

Column: JAH3-13-e035486-s001.pdf-5-SLAMF1
Genes (12): CD5, CD6, CD8A, KITLG, LTA, SIRT2, STAMBP, SULT1A1, TGFA, TNFSF10, TNFSF11, TSLP
